Paper: PMC7574533
Source: Rummagene, which extracts columns of genes from supplementary tables. Genes are given as human symbols even where the study used another organism, and not in the table's order.

Column: 1678-9199-jvatitd-26-e20200053-s2.xlsx-Additional_file_2-Gene_Name
Caption: of 735 proteins with one or more unique peptides were quantified by LC-MS/MS analysis (**Additional file 2**)  Protein quantification with LFQ intensity profiles obtained after normalization by the MaxLFQ algorithm  Click here for additional data file
Genes (440): A1BG, A2M, ABI3BP, ABR, ACE, ACTA1, ACTBL2, ADA2, ADAMTS13, ADGRF5, ADIPOQ, AFM, AGA, AGT, AHSG, AHSP, ALCAM, ALDOA, ALDOB, ALDOC, AMBP, AMY1A, ANG, ANGPTL3, ANPEP, AOC3, APCS, APMAP, APOA1, APOA2, APOA4, APOB, APOC1, APOC3, APOC4, APOD, APOE, APOF, APOH, APOL1, APOM, APP, ARHGDIB, ATAD2, ATG2A, ATRN, ATXN2L, AZGP1, B2M, B3GNT2, BCHE, BLVRB, BPGM, BRCA1, BST1, BTD, C16orf46, C1QA, C1QB, C1QC, C1R, C1RL, C1S, C2, C3, C4A, C4B, C4BPA, C4BPB, C5, C6, C7, C8A, C8B, C8G, C9, CA1, CA2, CA3, CACNA2D1, CADM1, CALM1, CALR, CALU, CAMP, CAT, CBLL2, CCL14, CD109, CD14, CD163, CD44, CD59, CD5L, CD84, CD93, CDH1, CDH13, CDH2, CDH5, CDH6, CDHR5, CFD, CFH, CFHR1, CFHR2, CFHR5, CFI, CFL1, CFP, CHI3L1, CKM, CLEC3B, CLU, CNDP1, CNTFR, CNTN1, COL18A1, COL1A1, COL4A2, COL6A1, COL6A3, COLEC10, COLEC11, COMP, CORO1A, CP, CPB2, CPN1, CPN2, CR2, CRHBP, CRISP3, CRP, CRTAC1, CSF1R, CST3, CTSB, CTSD, CTSH, CTSS, CTSZ, DAG1, DBH, DCD, DEFA3, DPEP2, DPP4, DSC1, DSG2, ECI1, ECM1, EGFR, ENG, ENO1, ENO3, ENPP2, ERAP2, F10, F11, F12, F13A1, F13B, F2, F5, F7, F9, FABP2, FABP3, FABP6, FAH, FAM20C, FAM3C, FBLN1, FCGBP, FCGR2A, FCGR3A, FCGR3B, FCN2, FCN3, FETUB, FGA, FGB, FGG, FGL1, FHL1, FLNA, FLNC, FLT4, FN1, FSTL1, FTL, FUCA1, FUCA2, GAPDH, GC, GDI2, GGH, GNPTG, GOT2, GP1BA, GP5, GPI, GPLD1, GPX3, GSN, GSTO1, H2AC12, H4C8, H6PD, HABP2, HBA1, HBA2, HBB, HBD, HBG1, HBG2, HEG1, HGFAC, HP, HPR, HPSE, HPX, HRG, HSPA5, HSPA8, HSPG2, ICAM1, ICAM2, ICOSLG, IGF1, IGF2, IGF2R, IGFALS, IGFBP2, IGFBP3, IGFBP4, IGFBP5, IGFBP6, IGFBP7, IGK, IGL, IL18BP, IL6ST, INHBC, ISLR, ITGB1, ITIH1, ITIH2, ITIH3, ITIH4, ITM2B, JADE2, JCHAIN, KIT, KLKB1, KNG1, KRT1, KRTAP11-1, LBP, LCAT, LCN2, LCP1, LDHA, LDHB, LGALS3BP, LILRA3, LPA, LRG1, LRP1, LTA4H, LTF, LUM, LYVE1, LYZ, MAN1A1, MAN2A1, MARCO, MASP1, MASP2, MBL2, MEGF8, MMP2, MMP9, MMRN1, MMRN2, MPO, MRC1, MSH6, MSN, MST1, MUC5B, MYH2, MYH7, MYOM2, NAGLU, NCAM1, NCAM2, NEO1, NFKBID, NID1, NME1, NOTCH3, NRP1, OAF, OGN, OIT3, OLFM1, ORM1, ORM2, PCDHB12, PCOLCE, PCSK9, PCYOX1, PDGFRB, PEPD, PF4, PGAM1, PGK1, PGLYRP2, PI16, PIGR, PKM, PLA2G7, PLEK, PLG, PLTP, PLXDC2, PLXNB1, PNP, PON1, POSTN, PPBP, PPIA, PPIB, PRAP1, PRCP, PRDX2, PRDX6, PRG2, PRG4, PRKCSH, PROC, PROCR, PROS1, PROZ, PTGDS, PTPRG, PTPRJ, PTPRS, PTX3, PVR, PYGM, PZP, QSOX1, RAC1, RARRES2, RBP4, RIIAD1, RNH1, ROBO4, S100A4, S100A7, S100A8, S100A9, SAA1, SAA2-SAA4, SBSN, SCGB1A1, SCLT1, SELENBP1, SELENOP, SELL, SELP, SERPINA1, SERPINA10, SERPINA11, SERPINA3, SERPINA5, SERPINA6, SERPINA7, SERPINC1, SERPIND1, SERPINE1, SERPINF1, SERPINF2, SERPING1, SH3BGRL3, SHBG, SIGLEC16, SLC3A2, SLC4A1, SMARCA5, SOD1, SOD2, SOD3, SPARC, SPARCL1, SPP2, SPTLC2, TAGLN2, TALDO1, TF, TFRC, TGFBI, TGOLN2, THBS1, THBS4, TIE1, TIMP1, TIMP2, TLN1, TMPRSS6, TMSB4X, TNC, TNXB, TPI1, TPM4, TREML1, TTN, TTR, TXN, UBB, ULK3, UMOD, USP31, UTP4, VASN, VCAM1, VCL, VNN1, VSIG4, VTN, VWF, WASHC2A, WFDC3, XPNPEP2, YWHAG, YWHAZ, ZNF32
